Paper: PMC12495068
Source: Rummagene, which extracts columns of genes from supplementary tables. Genes are given as human symbols even where the study used another organism, and not in the table's order.

Column: mmc1.pdf-4-Gene_id
Genes (12): AHRR, BBS1, CYP1B1, FKBP5, ID4, IL11, KLF9, MCF2L, MYOC, PER1, SOX9, TIPARP

Column: mmc2.xlsx-Sheet1-Table_S4_DEGs_in_A549_cells_following_treatment_with_phage_related_to_Figure_3A_and_4A
Genes (68): ACKR4, AHRR, AMHR2, ANK3, ANKDD1B, ANKRD22, BBS1, CAMKV, CARMIL3, CAVIN2, CCNP, CCT6B, CEACAM16, CGB8, CORO2A, CTBS, CYP1A1, CYP1B1, DACT1, DLL1, DRAXIN, F8A2, FKBP5, FOSB, FST, GAD1, GBP4, GNG5, HAPLN2, HOXA11, ID4, IFIH1, IKZF2, IL11, IL1R2, IL7, INO80B, KLF9, KLRG2, LTB, MCF2L, MDFI, MMP25, MSH4, MX2, MYOCD, NCMAP, NEXMIF, NOTUM, PCDH1, PER1, PGCKA1, PPFIA4, RASSF4, SHANK1, SLC44A4, SMIM38, SOX9, STAC2, STC1, TCN1, TIPARP, TMCC3, TMEM238, TMEM89, TOX3, TRIM74, WDR38

Column: mmc2.xlsx-Sheet1-Unnamed_3
Genes (94): ACTN3, ADH6, AHRR, AMHR2, ANK3, ARTN, BBS1, BMF, CALML6, CAMK1, CARMIL3, CASP1, CCNP, CCT6B, CEACAM7, CFHR3, CGB5, CGB8, CHL1, CHST1, CMYA5, CORO2A, CPNE9, CYP1A1, CYP1B1, DBP, DNAI3, DRAXIN, ELANE, FBXL22, FHAD1, FKBP5, FOSB, FRG2, GEM, GRIN2C, HAPLN2, HLF, HOXA11, HRNR, ID4, IFIH1, IGFBP1, IL11, INHBA, IRF8, ITGB7, KANK4, KCNMB4, KLF9, KLHL3, LECT2, MAPK10, MCF2L, MMP11, MYH15, MYO7B, MYOCD, NOTUM, NPPA, NR2E3, P2RY4, PCDHA7, PER1, PLCB1, PLEKHG6, PLXNA4, PSG1, RASGRP2, RASL10B, RORC, SCART1, SGSM1, SHISA8, SLC16A8, SLC44A5, SOX8, SOX9, SRGAP3, SYTL5, TCN1, TIPARP, TMCC3, TMEM178A, TNFAIP6, TNFRSF13C, TNFSF15, TSPAN18, TSSK3, TTLL6, VIPR1, YBX2, YPEL1, ZNF221

Column: mmc2.xlsx-Sheet1-Unnamed_6
Genes (93): ACAP1, ADAM20, AHRR, AKAP3, ALPG, ANK3, BBS1, BMF, BTG4, C1QTNF4, CBR3, CCDC102B, CEBPD, CGB5, CGB8, CHL1, CMYA5, COL10A1, CORO2A, COX6B2, CSF2, CST7, CYP1A1, CYP1B1, DEPP1, F8A2, FKBP5, FMO5, FOSB, FRG2, H4C4, H4C5, HAPLN2, HIGD1B, HLF, HOXA11, ID4, IKZF2, IL11, IQCN, ITGAL, KANK4, KCNJ6, KLF9, KLHL31, KLKB1, LCA5L, LNX1, LYPD5, MCF2L, MDFI, MMP10, MYH15, MYO7B, MYOCD, NOTUM, PCDHGB3, PDGFRA, PDXP, PER1, PLCB1, RASL10B, RET, RGS5, SHISA8, SLC16A8, SLC25A27, SLC44A4, SLC44A5, SMIM38, SOX8, SOX9, SPINT1, SPRN, STC1, TCN1, TIPARP, TIPE3, TMCC3, TMEM238, TMEM74, TMOD1, TMPRSS9, TP53AIP1, TSSK3, TXNDC5, UGT2B28, ULBP2, VILL, VIPR1, WDR86, WNT11, ZNF474

Column: mmc2.xlsx-Sheet1-Unnamed_9
Genes (93): ACE, AHRR, ANKRD30A, BBS1, BLK, BMF, C5AR2, C6orf132, CADPS2, CALHM5, CAMKV, CARMIL3, CAVIN2, CCNI2, CDKL2, CDRT15, CEACAM7, CEBPD, CFAP57, CHST1, CLDN7, COL13A1, CORO2A, CYP1A1, CYP1B1, CYP2W1, DCLK1, DDN, ELANE, EVI2B, FAM186A, FKBP5, FRAT1, FRMPD3, GIPC3, GLRA3, HAL, ID4, IFITM10, IL11, IL1R2, IL7R, IRF8, KANK4, KBTBD8, KCNMB4, KLF9, KLHDC1, KLHL13, KLK14, KRTAP4-1, LCN15, LCNL1, LMO2, MAP1LC3B2, MCF2L, MMP25, MPZ, MYO7B, MYOCD, NME9, NOTUM, NTSR1, OASL, PDGFRA, PER1, PGM2L1, PLPPR1, PNCK, PRPH, PXMP2, PYGM, S1PR4, SCNN1A, SEMA6C, SLC16A8, SMIM38, SOX8, SOX9, ST14, SYTL5, TIPARP, TMEM238, TMPRSS9, TNFAIP6, TNFRSF13C, TSPAN18, TTLL6, TUSC1, TXNDC5, VILL, VIPR1, YPEL1

Column: mmc2.xlsx-Sheet1-Unnamed_12
Genes (78): ABHD14A, ADAM20, AHRR, AKAP3, ANKLE1, ARHGDIG, ARHGEF38, BBS1, BEX4, BMF, CALHM5, CAMKV, CAVIN2, CCDC81, CCT6B, CD226, CEBPD, CFAP57, CGB8, CHST1, CORO2B, CYP1A1, CYP1B1, DMRTA1, DRAXIN, EPHB3, FKBP5, FOXS1, FRG2, GIPC3, GPS2, H2BK1, H3C3, HTR7, ID4, IL11, IL7R, INHBA, IQCN, KANK4, KCNMB4, KIF4B, KLF9, LRRC15, MCF2L, MYOCD, NCMAP, NME9, NOTUM, OXCT2, PER1, PPFIA4, PRSS35, PXMP2, RASL10B, RSPH10B, SCIN, SERPINA5, SHISA7, SHISA8, SLC44A4, SLCO1C1, SMAD9, SOX8, SOX9, STC1, TCF24, TIPARP, TMCC3, TMEM238, TMPRSS9, TRAF1, ULBP2, UTY, VIPR1, WDR38, ZFP92, ZGLP1

Column: mmc2.xlsx-Sheet1-Unnamed_15
Genes (82): AAMDC, ACOX2, ADAM20, ADCY5, ADGRD1, AHRR, AMHR2, ASIC2, BBS1, BLK, BMF, C8orf88, C9orf152, CA9, CABCOCO1, CAPS, CCL5, CCNP, CEBPD, CFAP96, CGB5, CHST1, CPLX1, CST7, CYP1A1, CYP1B1, DDN, FAM131B, FAM53A, FKBP5, GLYATL1, GNG5, GSTM2, HES7, HOXA11, ID4, IKZF2, IL11, IL1R2, IQCN, ISM2, KLF9, KLHL3, KRT17, LBP, MCF2L, MGAM, MUC16, MYO7B, MYOCD, NNAT, OASL, ODAD3, PACSIN1, PCDH10, PCDHA2, PER1, PERCC1, PLSCR2, PLXNA2, PPFIA4, PROX2, RNF144B, RPL3L, SACK1B, SHISA8, SLC44A4, SLC44A5, SLC52A3, SOX9, SPAG8, SPMIP8, STC1, STPG3, TIPARP, TMPRSS9, TMSB15B, TRAF1, TRPV2, TSPEAR, VILL, VIPR1
